Gene lists read by software from the paper's tables and supplementary files (Rummagene). Names were converted to human gene symbols, whatever the organism studied; row order is not kept.

Genes (378): NEK6, NUSAP1, STS, AIFM2, H4C3, GUSB, DGKA, KRT7, FHL2, HAS1, TOLLIP, DBI, DNMT1, MED17, GAS6, FSIP1, GCNT1, CADM1, LEP, STMN1, CDC25B, NALCN, WASF3, EPAS1, RAB21, ARMC2, PARVA, STC2, LIG1, DTL, CMKLR2, MRGPRF, MGST1, AVPI1, LATS2, XPC, RNF146, VAMP3, PRR16, GLTP, RGS12, TMEM171, TRIM32, MIIP, DCUN1D3, TMEM115, NQO1, NT5E, NLRX1, CCDC80, ELOVL3, FEZ2, TOP2A, HOXC8, FYCO1, RAB5A, DNAI4, IGFBP2, UBE2Z, NUMB, ALDH1L2, WIPF2, ZBTB47, PARP1, RAD54L, PYGB, PTX3, BBS12, PLSCR4, NPAS1, LRRC2, NDUFS5, ZFYVE1, SLC25A43, RND3, ABCF2, MARCKSL1, LHFPL6, CCN6, RPS27L, ERCC6, LIMA1, AK3, STAT1, RGS4, RAB3GAP1, ZNF425, EPS8, ADAMTSL4, KCNE4, DENND2A, BDNF, BCL9L, SMIM3, DNALI1, KCTD21, PRKAA1, TRAM1, CCNB2, RPS6KA2, CDC20, RAB36, NPR3, SMIM43, EFEMP1, TIGD6, SLC1A1, GLRX, RUVBL1, RBMS1, FHIP2A, KRTAP1-5, PCGF5, TSGA10, RUFY2, MANSC1, AP1G1, RNF141, BAX, FGF2, H3-3A, RECK, RNH1, GLE1, EIF4EBP3, PAPPA, ZMAT3, LDHA, ANO10, SIX2, CEBPD, SCAMP4, CHIC2, LOXL3, PNRC1, CHST3, ARHGAP24, UGP2, CCBE1, KIFBP, ANXA5, GJC1, THBS1, SLC16A5, MPG, ZFP3, TMEM128, DDAH1, XG, PHLPP2, TTLL1, MFGE8, ZFHX2, STAT4, SORT1, MTCH2, USP53, SH2D4A, TMEM51, PGBD3, GOSR1, TBC1D2, EPB41L3, CD59, TPD52L1, H2AJ, BRI3, TRIOBP, ERGIC1, AKR1C4, LRRC45, FMN2, FAS, LMCD1, PHLDA3, ALG2, IGFBP4, NEXN, ZDHHC3, ADM, MOCS1, PPP1R3C, CRLF1, NNMT, SORBS2, GGA1, SESN2, SH3D19, PPP6C, UBQLN3, COLEC12, ATP1B1, RAB10, ARSG, BEST1, ITPRIP, CAMTA2, TAGLN, KCNK2, POPDC1, PLSCR3, BNIP2, TBC1D17, ABCC3, PML, TRIM22, PLPP3, AFF4, UBAP1, ZFP2, IFT140, PPP3CC, ZNF71, IGFBP1, SULF1, CDCA5, NUDT1, AOX1, ZFAND3, CLIP1, LEPR, GDF5, ABHD14B, FSTL3, EPG5, TRIM24, STXBP5, CDKN1A, ADAMTS1, RBPMS, MPDU1, CNOT12, DOCK5, LRRFIP2, SNX33, NAT1, PNPLA2, CSTA, CAPN2, MCM4, KCTD9, WBP4, MON1A, F8, RAB11FIP5, GAS1, LMF1, WNT5B, TM6SF2, ACTRT3, BCL6, RABGEF1, SERPINE1, STEAP2, CENPM, ANKRD42, KLHL21, DYRK3, MCM5, CITED2, ADAMTS2, UBE2C, HPS5, RNF185, ZMYND12, RTN4, PRKD1, RRAGC, SRGN, CALHM5, DSP, IMPACT, ALCAM, TSPAN9, SLC25A26, FBXL8, PALM2AKAP2, RUNX3, CLCC1, SPATA18, AKR1C3, LIMS2, RCBTB1, U2AF1, TCEAL4, CDC42EP2, REEP3, SERPINE2, DNAJC24, KCNK15, PRDM10, NIPAL2, TRIM8, MARCHF4, VPS39, NPR2, GFPT1, NME5, WNT5A, TNPO1, DUSP1, ZER1, ARHGEF5, GDE1, KLF9, EDA2R, FGF5, TMEM42, STX6, DDOST, TDRD7, ABI3BP, TNFRSF10D, NR1H2, ZKSCAN7, TBC1D9B, ANKRA2, CYB5R3, FBXO30, FOXC2, KIF20A, ADARB1, SLC35B3, TSG101, ZFP28, ACOT7, RARA, KNTC1, HERC4, COL8A1, MCFD2, SERAC1, HAUS7, ARID5B, ARHGAP22, VGLL3, ROR1, TRIM4, LTBP2, PLK3, FLYWCH1, CDCA7, FUNDC2, CYP1B1, SNX19, ZNF219, SYDE1, MAP1LC3B, FN1, E2F2, IRS2, SH3BP4, CHAC1, INVS, DUSP10, GOLGA1, CLCF1, FGF7, CCND1, SRSF1, SMN1, FST, CTF1, PPP1R14A, PBLD, GGPS1, GDF6, ZWINT, TXNDC12, HADH, ANPEP, ITGA5, TMEM129, DRAM1, TXNRD1, KRTAP9-4, IL17RC, DENND10
Column: 1471-2407-13-245-S1.xls-Sheet1-Unnamed_0
Caption: in osteosarcoma, we combined lists of significantly differentially expressed genes of osteosarcoma cell lines (n=**1**)  Additional file 1Result from the four-way intersection of differentially expressed probes with same direction of fold change (all up- or all downregulated)  Click here for file

Paper: PMC3672007
